Gene lists read by software from the paper's tables and supplementary files (Rummagene). Names were converted to human gene symbols, whatever the organism studied; row order is not kept.

Genes (1876): EBP ERG28 KHDRBS1 FASN EIF3C SYNCRIP AKAP12 NEDD4L UBXN1 TIMM23 EIF1 IQGAP1 PPP6R3 FAR1 NANS CCNY MYO6 MRPS9 STX10 DNAJA2 SQLE RNF24 TOLLIP MDH1 FAM219B TBL2 TRMT1L PSMG1 RAB12 SNAP25 MLKL PAPOLA GABARAPL2 CFL2 IGF2BP3 SLC38A1 SLC26A6 EIF3E MAPK1 ZFP91 TMEM205 TUBA1B SRSF3 SLC4A2 NUP133 EXOSC7 H1-2 CCDC51 SART3 PSMA3 TMEM192 NT5DC2 ZC3H4 IPO7 MSN GTF3C4 FEN1 HUWE1 TMX2 BACE1 EBAG9 PITPNB ALDOA RARS1 AGTRAP PSMD11 EEF1G HSPD1 GLIPR2 ANGEL1 PDLIM4 TMEM214 SEPTIN2 PC RPL18 VPS29 ZW10 EFTUD2 CD58 ACAT2 LSM5 NRDE2 ZFYVE16 CLCN7 PTDSS1 STX4 COPG2 GET3 TUBB6 KIAA0319L HBS1L H1-4 CDK6 CLTCL1 DOCK7 SLC12A9 NDUFS7 ETFA RER1 NCAPD3 TIAL1 ATP6V1C1 LOC102724560 EIF4A1 OCIAD1 ZNRD2 SRP54 FAM177A1 PEBP1 ANXA6 XRCC6 MRPL15 NPC1 PRPF40A IFITM2 ZDHHC17 OSBP ESD FZD5 WASHC2A PRKAR2A EMC4 RETREG2 MTA2 SNRPE YBX1 HADHB QARS1 TRIR FKRP HEATR1 ABL2 PLEKHH3 RPL17 PPP6R1 ATP5MK OSBPL11 GTPBP1 AHCY GOLGA3 CAND2 ATP5PO MYG1 FSCN1 SGCB RPL38 SLC35A4 PSMB4 YARS1 COX5A AFDN PELP1 KPNA2 SRSF11 DHX15 TERF2IP AHNAK ZC3H18 RCC1 MAPRE2 COPS8 KIAA2013 SERBP1 BLMH SRPRB DDX50 NKAP RBM14 PSMD3 TMEM59 RPS3A ATP6V0D1 MARCKSL1 NCSTN RAP2C NUP85 VPS26A ZDHHC14 HACL2 TPR ERAP1 SFXN1 PEPD PFN1 BABAM1 GSTO1 RFT1 SPRY2 PSMB2 ATL3 MATR3 NUP153 TMEM106C GDI2 SERINC1 EIF5B MFAP3 SLC35B2 SCD ERO1A GOSR2 SEC61B PALS2 NPM3 PRDX1 TMEM171 CEPT1 MRPL44 STK11IP IPO9 KPNB1 CAT PAG1 MCOLN2 RAB14 CPD GOT1 TBC1D10B NUP88 FAS DLD RPL12 TMEM63B NDUFA7 ZC3HAV1 CDK4 EYA3 NME1 NLN WDR6 EMD SNAPIN VDAC1 RPL7 AGPS SRP68 EPHB4 SAR1A TFRC MYL12B ITM2C ECE1 EIF3F NRSN2 UBA6 CACYBP GAA EPHA4 ADSL PITRM1 SF3B3 TM9SF4 SLC25A11 LAP3 DIPK1B WASF2 LAMTOR1 IMPDH2 NAA15 ACTR1A NOP56 SCAMP4 MAGT1 TMEM168 RAB5IF PIP4P2 MYADM OSGEP PARK7 RPL30 TMUB1 SLC25A3 CDCA3 NMD3 WNK4 YARS2 ZMPSTE24 LAMTOR2 RPL32 RPS15A YWHAH HINT1 SMC2 POP1 SFT2D2 DUT SCARB2 XRCC5 PLSCR1 NRP1 GALNT13 SLC39A6 H1-10 SLC1A5 TFIP11 LONP1 SRPRA GPI TMX4 KIF5B TMEM51 RGS19 ADCY6 VAPB SLC7A1 NAT14 GMPS PTPN1 PRPSAP1 PPP4R3A MAP2K2 RAVER1 HDDC2 NECTIN2 UPF1 SLC75A1 LNPEP PSMD12 RHOG B4GALT3 SLC9A6 NAA60 TMEM184C HK1 TEX11 AARS2 SLC25A10 U2AF1L4 TMEM38B ZCCHC8 CPS1 LRRC57 ATP11B TAPT1 ALDH7A1 TMEM100 SLC15A4 PSMC6 CSTB SPCS2 BSG ZDHHC5 ANXA2 IL6ST WDR48 FTO TMEM259 APEH IARS1 STT3B GNAI3 ABCD3 SAMHD1 MZT2B SPRED2 RBM23 NCAPD2 ARF3 ATP5F1A CA2 CSE1L SFT2D3 FREM2 SLC3A2 TARS2 MTPN ROCK2 ANXA7 SDHB IBA57 PREB GCAT USP14 ADSS2 GPRASP2 DESI2 PDIA3 VIRMA DERL2 RPL15 SCAMP1 SACM1L TMED1 CHCHD6 SRPK1 CCDC182 CCT6A GGCX MCM3 ACOT7 AIP SF3A3 CYP51A1 VAC14 TESC ST13 CHCHD3 CLDND1 BCLAF1 MRPS34 RPS10 DYNC1I2 RPSA ALDH18A1 ARMCX3 TPM4 SCARB1 RAB1A THOC2 ADGRL2 EIF3G TMED9 HARS1 CCNDBP1 SSR3 POLR1C GPHRB CERS1 C9orf40 TMEM87A SELENOK LRRC1 TBC1D32 APEX1 RAB3GAP2 MRPS2 SART1 HNRNPD ZDHHC9 ESYT2 NSUN2 COG3 EXOSC4 RPL39 HSP90AA1 LBR IPO8 DGKE ATP5F1C SASS6 SLC5A3 F11R ME2 LMF2 ATP5MF CYRIB PCDH7 SNRNP70 EPHX1 CNN3 DNMT1 CAPZB KRT2 P4HB EGLN1 BSDC1 ALG9 PSEN2 TMEM98 LTN1 PSMC1 CYB5B GNAI1 RDX ARL13B CCT2 ACLY LCLAT1 HIP1R NABP2 SLC25A5 ATP6V1G1 RAB1B NSDHL NUMA1 SLC44A1 TUBB4B CBARP MARCKS RTF1 PHGDH TRAPPC3 GEMIN5 SH3GLB1 TNPO3 CAPRIN1 CSTF2T BORCS6 RAP2B ZFR COASY LSR SLC35F2 STBD1 SMC4 PLD3 GGA1 GADD45GIP1 PPP1CC PSMA6 FKBP15 HADHA CDC73 XPO5 PRPF6 RAB2B PCCB DERL1 PSMD14 GLMN KARS1 AP2A2 PI4KA STAT3 FHL1 PRRC2C SFT2D1 ZDHHC13 MEPCE STX8 TMT1A CCT3 LARP1 TSR1 SEC23A PABPN1 MTREX RNPEP GJB2 TMEM43 CMTM6 ZDHHC18 TSPAN7 DAG1 ATP1A1 RALA ACP1 SCRIB PFAS SMC1A PSME4 EXOSC10 LARS1 SLC25A1 CKAP4 TRAP1 RPLP0 SETD1A RPL21 DPYSL2 SLC25A4 DHX9 CD2BP2 SLC25A12 CMTM4 REPIN1 ARL6IP6 NAA10 PLCG1 UBXN4 HDLBP RPL27A RTN3 RPS5 PRSS53 XPOT ZDHHC8 COPS4 ATP9B RPS26 NAE1 SARS1 ABHD17A GTF3C5 PEX19 ATP1B3 MRPL14 SLC30A6 TYMS CSNK1G3 STX6 CNOT12 RPS4X SCNN1D OTUB1 ALDH1B1 SLC39A14 STEAP3 BZW2 ULBP3 GALNT1 EFNA5 PFDN2 PARP1 ZC3H15 SGPL1 RAB13 FKBP8 UGCG ANP32E RPL3 UBR3 ABHD12 HECTD1 ACADM YTHDF2 ATXN10 MTCH1 MMGT1 HSPA2 DLAT TBCA CALR APRT PPP2R1A PGAM5 SNRPB ACO1 DNAJC5 SLC29A2 CBR1 RANBP3 PRKCSH ATP9A ERLIN1 ARL14EPL SNX2 YLPM1 SMIM1 ATIC EIF4G2 VPS35 MSH2 COPE CD99L2 TSFM RAB9A SYNE1 SPRY1 SLC46A1 TRIM46 MAT2A VDAC2 CAD MAN1B1 PPIL1 NOP14 RAP1B PTCD3 PRPF3 SERPINB6 HSPBP1 CYB5R3 TAF6L LMAN2 EIF6 IFNGR1 EIF4G1 TRIP6 ACTN1 FUBP3 PSMB5 LIG1 GTF2I SNRPF VDAC3 ADRM1 EIF3M SMARCC1 ARHGAP8 BID DAGLB COX5B SLC43A1 EXTL2 PKN2 SLC19A2 MTDH HEATR3 TAGLN2 TXNDC12 BAX BRI3BP UBTD2 B4GALT1 APOC3 OLA1 NARS1 AP1AR LTA4H SLC4A7 DARS1 RANGAP1 YWHAB NACA IDH3A PAFAH1B2 SKIC3 KPRP PRDX2 QKI DNPH1 RDH14 CD81 RPS16 RPLP1 RAP2A NCR3LG1 RRBP1 EIF2D TMEM50A LRATD2 ECSIT NUP93 USP9X DSC3 USO1 TRIM28 FAM43B PRPSAP2 SYT2 BANF1 GK3 CYBA CNOT1 HAT1 LAGE3 PSMA5 XPO1 PKM G3BP1 TIGAR PAICS RPL4 RAB2A DDX6 FAM162A CANT1 ALDH6A1 SDHA CTNNA1 LARP4B TPP2 ENDOD1 EXOSC9 ASNS ERCC6L CNNM3 ALDH2 EIF2S2 FMN2 MRPL2 TNFSF9 EXOSC3 SRRM1 AKR1A1 MYH9 PNP GLS CD47 RPL27 RPL13A MTARC1 PUM1 AARS1 DDB1 RPN2 EIF4A3 VCP MREG RMDN3 DBN1 PRPF4 ACSL3 SPTLC1 TRAF2 SAMM50 EIF2S1 NACA2 PAFAH1B3 ARHGEF18 RELL1 GNAO1 MTHFD1 GSTP1 MLEC PPP2R1B STARD3NL CS PPM1G PFKM LNPK DBNL TECR NFXL1 TOMM22 SLC2A1 TTYH2 SNU13 PPP2CB ZDHHC2 ACAA1 TBC1D4 FYN ATP6V1H AIFM1 FDFT1 LAPTM4A KDM3B PWP2 DIPK1A AIMP2 RPS11 SCAMP2 HNRNPF SPART LRPPRC TCOF1 SNX9 MED1 TMPO MRE11 ATP6V1A USP24 ARMC6 HINT2 CERK RPL22 EIF2A NDUFB6 MINPP1 FH PODXL RPL24 COG1 CSNK1A1 NUDT21 PIP4P1 LUC7L VCL IGF2BP1 IPO5 GNPAT KRT10 ATG4B ETF1 DNAJB6 FARSA CCT7 IL10RB CLTC ACTB ITM2B TMEM33 SLC12A2 YIPF6 APOOL SLC41A3 SPNS1 GLUD1 EIF2B5 NOP58 DCTN1 STUB1 TUBGCP2 TIMMDC1 REEP5 SEC24A SLC35E2B TIMM44 AGL CYC1 COPA USP7 DPY19L3 METTL13 ERGIC2 CDK9 LEMD3 RPL28 KCTD12 PLEC BAK1 MOB1B ARFGAP1 MYL3 XPNPEP1 ARPC4 UGGT1 EEF2 NAP1L1 XPA BUB3 PGAM1 GNA13 GLRX3 C8orf33 PSMC3 JUP PTGFRN PSAT1 GAPVD1 PSMA1 CAND1 KPNA1 CFL1 FLOT2 CPNE1 RPL8 PSEN1 RPL29 CCNYL1 RFC4 CCZ1B ITCH DCBLD2 ATP5F1B TMCO1 AP1B1 BCAT1 TOR1AIP2 RRP1 GOLGA7 CLN3 COPG1 CTDSPL CLDN1 MANEAL RAB18 MYO1C VANGL1 FLVCR1 HNRNPU RANBP1 HBE1 PGK1 CLDN12 ARF6 RPS20 CPSF7 HACD2 PDS5A NPM1 NCAM1 SLC9A7 LIMA1 SEC23IP POLA1 TUBB4A RABAC1 C12orf57 SKP1 TMEM134 SEC61G TMEM179B CADM1 CCT4 BLOC1S2 HIGD1A MAGED1 STK25 MBLAC2 RPS6 CAMLG DFFA SEC61A1 PDLIM1 SEMA3C ALDH5A1 ANXA11 EML4 FKBP1A DSC2 PVR GPRIN1 HSP90B1 SF1 CD164 RHBDD3 MAGED2 ARL6IP5 HSD17B12 ELAC2 DDX46 ITGA6 ATP5PB PRMT5 RPS28 RAB5C PRPS2 MCM4 EIF4H RPL19 U2SURP LARP4 RPN1 ARHGDIA ATAD3B EIF2S3 SRC SUPV3L1 PRXL2A FNDC3A DCTPP1 LHFPL2 SAAL1 PCDH10 EIF3B KIFBP UBA52 CYFIP2 LMBRD1 SEC31A DDX42 RPL9 CDC42SE2 NDUFV2 NRCAM RHBDD2 RALB KLRG2 PLXNB2 PPAT MOGS SLC17A5 GAPDH DLST DDX39A DHX40 CHMP6 CDK5 UBE2K HNRNPH2 TSLIG3A RPL11 PSMC5 PSMD1 TKT TMEM222 HNRNPA3 FTSJ3 RPL13 TAMM41 NUP50 SYPL1 MDH2 NDUFB4 TUSC2 FECH RFC2 PRMT3 COMTD1 HDAC1 CYB561D2 HM13 ARL1 WDR1 ACTBL2 GBF1 GNA11 SRRT AIMP1 NHLRC2 TUBGCP3 SPAG1 JAM3 PCMT1 TXLNA DHX29 RAB10 ABHD17B TOR1AIP1 DHX36 UQCRC1 RPS14 SF3B6 UBA2 UBA1 DIDO1 PCCA BIRC6 ABCB10 SRP9 ARL15 ERLIN2 EIF3D CAPN1 PPP5C MCOLN1 LIN7A SMG8 VAT1 BLVRA DMRT1 MFSD8 IRS4 PRDX6 SEPTIN6 GOLT1B NNT PABPC1 NAT10 APMAP PFKP CTNND1 USP5 SRSF6 RBM4 SPTAN1 ZDHHC6 U2AF2 ERP44 TOMM70 FCSK RPS21 TMED4 MAP6D1 COPS3 ARF4 MAP4K4 GNAQ IDH1 ORMDL1 UCHL5 PALM NUP155 EIF3L GALK1 NEO1 NBEAL2 PA2G4 CLN6 ZEB2 OGT SSB ISOC2 SVIP CTXN1 CTPS1 TMEM106B GOT2 HLA-C CCT5 SLC1A4 MYL6 PPP2R5D PGM1 MTHFD2 KIF11 AK2 CMTM3 RACK1 RCOR1 EWSR1 YWHAQ ELOC SLC5A6 LOC102724023 SNAP29 PSMA4 ALDH9A1 ADD1 STT3A PCBP1 TGFBR1 CDC23 FLRT3 GLCE SAE1 CAMK2A CCNB1 DEGS1 OSTC APH1A PSMD4 TIMM17B MOV10 PDHA1 HNRNPA2B1 STRAP RAD23B GANAB KRT1 USP19 DDX19A ATP5PD ROR1 MCM5 UBE2O ACTG1 SLC19A1 ORAI1 RPS12 TPD52L2 PDIA6 DDX20 HSPA9 HNRNPDL COPS2 NXN ALDH3A2 CDC37 METAP2 HCCS NDUFB8 HTT PDHB UBE2V2 DCAF7 COPB1 NAA40 PGM2 ACTA1 RAB7A CXCL16 TBCD PGRMC1 CLCC1 ABCC4 PRKCI TRMT112 KRTCAP2 EHBP1 ABCB7 KRT9 MYBBP1A MAT2B TBC1D8B DCAF16 ACSL4 ARCN1 RPL10A ELAVL1 SPRED1 SHISA2 IDH2 ACADSB BRD4 GNAI2 GRK6 PPM1B POLR1F GRPEL1 ECPAS HADH CLUH SLC7A2 CUL4B TPI1 OAT ATG7 AKAP8L AASDHPPT HDHD5 DYNC1H1 HMGCS1 NPEPPS HSPA4 LYN YKT6 RRP1B IGF2R GARS1 MAPRE1 TMEM201 CPSF6 RBBP4 MKRN2 DSG2 HPRT1 OCLN EZR SEPHS1 PRDX4 HLA-B ZDHHC20 STAM TYSND1 PRKACB ATP11C COX7A2L RNF20 MCM6 UCHL1 MTOR TUBA1C HNRNPM RBBP7 VAMP8 UBA3 MPST ECI1 EPRS1 PSMC2 PTK7 ATP2C1 TXN NUP205 ATP6V1B2 YWHAG PYGL DNAAF5 TSPAN3 BPNT1 WFS1 MTAP STOML2 FBXL20 MCTP1 GPX8 MSH6 FAM8A1 EMB MYO1A GGT7 UBAC2 EPS15 NASP BCAP31 FLNB DSG4 ACP2 CKB STK16 LAS1L EIF2B4 CKAP5 HNRNPA1 DHRS7 ABCA3 LYSMD4 DDX17 SLC16A10 FXYD6 SSR4 TMED10 ERBIN MCM7 UGDH SORT1 DPYSL5 BASP1 ATP2B1 G6PD RHEB ALDH4A1 CLASP2 PHB1 KYAT3 HNRNPAB RFC3 WARS1 DAD1 SEC23B ANTXR1 GTF3C3 NDUFS2 FDPS HNRNPUL1 DDX54 ISOC1 ATAD3A RPL35A SLC6A8 MGAT2 GPS1 TMX3 HSDL1 FLNA ECHS1 SNN GSK3B CERS2 HSD17B4 ITGAV VTA1 SLC35E1 CPOX THOP1 RNF11 IGSF8 IMMT TMEM109 TALDO1 CAPNS1 SCFD1 ARPC1A BRAT1 FKBP4 GSS PRDM9 RAB3GAP1 RBM25 TMEM245 GDI1 HSP90AB1 POLD3 FASTKD4 ULBP2 CTDSP1 ADIPOR1 CD9 IARS2 SLC25A6 AP1S2 NDST1 UTRN MYO1D CNP FAM171A2 MRPS27 JAKMIP2 CEP131 RBX1 RAB11A INPP5A CLNS1A RAC3 NECTIN3 AFG3L2 HIBADH PYCR1 KPNA6 CDC50A TLN1 YWHAZ RTCB PLS3 BET1 PRKDC NOP2 PPP1CB ENO1 SNRNP200 MTHFD1L COQ3 OGDH CPT1A LRP10 PGD MYH10 CNDP2 GOLIM4 STEAP2 ZC3HAV1L WDHD1 RO60 LMBRD2 GPD2 CYCS ALG14 ANLN DKC1 MCAM DPP3 CUL1 SLC27A4 UQCRC2 CMTM7 CCDC22 UBE2V1 MRPL46 PRAF2 RPS29 SSRP1 MRPS31 PSMD2 EEA1 DYNC1LI1 RETREG3 NONO HSPA5 MGST3 NDUFV1 PPP1CA DDX5 CDS2 TCF25 GLRX5 AKR7A2 MCCC2 NQO2 KRTCAP3 ADCY3 ERGIC1 SLC25A13 RRM1 SH3PXD2B USP39 FADS1 SGCE VAMP3 PDCD6IP EIF4G3 DIS3 EIF3A EEF1E1 SEPTIN11 ANAPC7 NAV1 EXOC6 SELENOI CMTR1 SFPQ LETM1 EFCAB14 SNAP23 ATG3 CLPP GFM1 PPP3CA NDFIP1 GFM2 PLOD3 EFR3B AASS PODXL2 EPHA7 ALDH1L2 SLC27A2 TCP1 SF3B1 MMP24OS MAP4 RDH11 RPL37A UNG BMPR1A ALB RPL10 GSK3A CD151 PSMB1 GSTK1 DCTN4 RPA1 ACOT1 ATP2A2 PPIA RAD21 CSK ACTR2 CYB5D2 SLC30A1 FAM171B POLD2 PLPP1 CARM1 ATXN2L DRG1 HSPA4L PSMD7 SLC20A1 MCCC1 SCARF2 CTNNB1 RRAS2 DNAJC1 DDX21 RAB8A AUP1 ACO2 TSPAN6 PFN2 PGAM4 HMGB1 CD63 ATP1A4 TXNL1 SMC3 PRPF19 SRSF1 VAMP2 RPS2 SLC36A1 FAM219A DPP9 STX7 PLIN3 FHOD1 CHP1 ACBD3 SORD NDUFAF4 BAG5 PDIA4 SIN3A ILF3 SNTB2 SEPTIN7 GCN1 TMEM115 C3orf80 CLPTM1 DHX30 HSD17B10 RMI1 DNM2 ATP12A HIGD2A PPIB RAB5B RBM26 SHMT2 RAN CNIH4 SLC31A1 PYCR2 HSPA8 GFPT1 GTF3C2 DNAJB1 M6PR RPL18A KHSRP ATXN2 AFF3 CADM4 NUP54 SND1 TUFM CCDC175 XRN2 GATB SLC26A2 AMFR RRAS NUP214 SLC38A2 NPDC1 NDUFAF3 NUP210 SUCLG2 ESYT1 CROT TOMM40 HDGFL2 ATXN7 CDKAL1 GNAS DARS2 RNF167 VAMP4 TARDBP SUCLA2 MGST2 CCT8 TNPO1 BLM STX12 HNRNPK RPS27 SPTBN1 UQCR10 DHRS7B MTX1 BCAM ZNF543 FARSB RIMOC1 VAMP7 CDC5L CLIC4 UNC45A NCAPG CDK1 EXOC4 NRP2 RPL14 RPL5 UBL3 PUS1 EFR3A CHD4 ODF4 CEP128 UMPS PIN4 SF3B2 SNX5 RUVBL2 RBM39 CAP1 PTBP1 NDUFB7 RHOB PNKD TTYH3 EEF1A1 AP1S1 TTLL12 GMFB ICOSLG NDC1 VPS18 RTN1 NCDN RFC1 SUMO4 PI4KB RHOT2 AHSA1 RANBP2 FXR2 MAVS EXOC2 RAB15 CCAR2 KIDINS220 TMEM209 CUL3 ATP6V0A1 LYAR RPL6 SLC35H1 TMEM63A COX17 MMAB RTF2 NRAS ZC3HC1 PRMT1 CHIC2 C1QBP TRAM1 ARPC3 RPS8 ILF2 PI4K2A DDX3X GIGYF2 SLC6A15 PCNA ADGRG7 HSPH1 SYMPK PI4K2B CSTF3 UCHL3 CNOT9 EIF3H ANXA5 TXNRD1 SLC39A10 PALD1 SCAP PROCR FAM241A TLE3 PACSIN2 HACD3 MARS1 ABCE1 USP33 CBX3 TANC2 LUC7L2 GPRC5C API5 CD276 ERAL1 TMT1B ST3GAL2 EPHB2 SRM ABCF2 COPB2 ATP6V0A2 KIAA1549 COPZ1 ZNRF2 ERGIC3 DCUN1D4 NUCLEOLIN HCFC1 NCBP1 SLC7A5 TOMM20 DNAJA1 FANCI DNAJC2 CDKN2A BET1L PTPN23 SPRYD7 DCPH1 TMEM181 GALNT2 NME3 ABHD17C TUBB2B RAB4A CXADR C11orf58 CLGN GORASP2 SMAD2 NAXE SEC22B ADAM17 RSL1D1 STOM DYM SMCHD1 SLC30A5 LINGO1 TP53I11 TRIP12 ANO6 RAB8B PSME3 MCM2 LDHB POLE3 TXNDC5 PTRH2 LSS VAPA PIK3R4 TAF10 DAP3 STMN3 PGRMC2 TMEM165 TMX1 SLK CSNK1G2 APOA1 ERP29 LRBA FUBP1 TTI1 ACAT1 TTC28 TARS1 PACC1 VANGL2 RTN4 OGA NCEH1 NDUFB9 PIP5K1C RPS23 POMGNT1 GNL3 ROBO1 PAK2 PHF6 SPPL3 BCL2L12 B4GAT1 SERPINH1 SRP72 NUP107 SYT1 RPS3 MED29 ALG2 NIBAN2 IDE NAPA PDK3 ENPP1 ARIH2 SNRPD2 PRDX3 SRRM2 CSRP2 CPT2 LRRC47 BCCIP STIP1 RPL36 TSN BCL2L13 GRHPR
Column: elife-106975-supp4.xlsx-Proteins-Ensembl_Gene_ID

Genes (1970): YARS1 EIF5B FAM177A1 TUBGCP3 STX4 NRDE2 GOT2 RABAC1 CTNNB1 PACSIN2 SRPRB MCCC1 SLC6A15 EEF1B2 SYPL1 SLC12A9 KIFBP NNT PFAS GON7 PSMG1 CNDP2 STUB1 AGL PLEKHH3 GNPAT FAM8A1 MRPL44 TOR1AIP2 ERGIC2 PDS5A COQ3 NOP14 TSN AKAP12 ESYT2 RPL18A CDK4 SLC25A1 ABHD12 GARS1 RAN CCT4 ERG28 ACADSB TRAF2 CSNK1A1 SH3GLB1 RPS28 ULBP3 TRIM28 CADM1 TTYH2 LNPK LIN7A RPS5 PCDH7 DNAJC5 KIF11 HEATR1 HRAS TPR RACK1 PAPOLA VANGL1 OGT FH CSTF3 ABCA3 C8orf33 ZDHHC6 ATG3 ATAD3B GNAI1 RUVBL2 SLC44A1 HMOX2 JUP ERP44 NT5DC2 SEC23IP IMMT SNX2 SRPK1 LETM1 CLCC1 ZDHHC14 DSG2 GLMN ERLIN2 EXOC2 VDAC3 AKR1A1 IARS2 CD99L2 RFC2 FARSB ATG4B RARS1 MTDH SLC30A5 PSMD14 RPL5 COPA CHORDC1 CPD DIS3 ROBO1 UQCRC1 TPD52L2 RAB12 ATP2B1 MTCH2 PPP2R5D MCM7 TMEM87A KIDINS220 KPNA6 NDUFB8 EIF2A SLC4A7 HIGD1A ATP6V1G1 STARD3NL ADRM1 SLC2A1 ATAD3A SCFD1 FNDC3A MTREX MCOLN2 GDI1 RPS27 SQLE TIMM17B DARS2 MCM2 CLDN1 BMPR1A ST13 ABL2 GNA13 PGM2 RAB1A VDAC1 PYCR2 EIF4G2 RNF20 STK11IP TXLNA NQO2 GNAI2 GPRASP2 PPP6R3 ORAI1 OSGEP SEC23B PIN4 RPS29 UBA3 PFN2 TM9SF4 ALDH1B1 RTN4 EEF1A1 PSMD11 SSB TOMM40 MYBBP1A CYC1 SLC30A1 SLC25A4 GJB2 RPL10A TALDO1 MRPS31 MSH2 NRP1 SPAG1 RPS12 DPY19L3 DIDO1 USP19 PSMC2 MRPS34 UNG FAM43B VPS35 TUBGCP2 MFAP3 PRKCI TXNL1 PFN1 PGAM5 PCCB ARHGAP17 WDHD1 GPRC5C MAP4 ATP1A4 CAMLG DRG1 ILF3 RRBP1 CMTM4 PCK2 CCDC182 CYB561D2 AKAP8L USP14 RAP2A PPP1CC SEPTIN7 HADHA SRC DBN1 DHRS7 BZW2 PSMB2 DCTN4 CLDND1 RHBDD2 PTRH2 PRMT1 GFM1 KYAT3 RBBP7 ZC3H15 TECR CNOT1 FTO DDX21 TMX2 RPL27A FHL1 KRT1 DDX17 SELENOK LMF2 DAGLB HSPH1 NME1 VANGL2 HK1 ACTB NCEH1 PPP3CA SLC17A5 SRPRA SCAMP4 IRS4 SLC39A14 SRP9 PAK2 ARPC1A EIF4A3 RPL21 STIP1 PRDM9 ITCH RAB4A NRSN2 ZEB2 MRPS2 STAT3 DDX20 PSMD3 TMEM98 RO60 RBBP4 ACTR2 ARF3 IL10RB ABCF1 RSL1D1 SF3B2 VPS26A CHCHD3 CYFIP2 APH1A EIF3F LRBA BCAT1 PRPSAP2 SNX9 COPE PACC1 BLVRA BCAM LONP1 NFXL1 KCTD12 VDAC2 ATP5F1A TAF10 RAB14 ANXA11 HBE1 MED29 BRI3BP CLUH EEF1D MCTP1 ERBIN GCN1 LDHA SKP1 VCP MYG1 TESC GRPEL1 GAPVD1 TMEM179B NDUFAF4 TRMT112 TPP2 CTNNA1 HSPBP1 THOC2 ALDH9A1 FLOT1 CLN6 PSEN2 UBA2 PCMT1 PPIL1 TERF2IP VAMP2 RPL8 SLC6A8 PRRC2C VAT1 KIAA2013 TNPO1 DNPH1 PRKACB SMC1A TMEM171 ISOC1 LYSMD4 MT-CO2 RETREG3 MLEC ME2 RAB5B STEAP3 CCNY TTYH3 STX7 MCCC2 KDM3B RPL32 PPP4R3A PPP5C SCAP MYL12B RPS9 DNAJC1 RIMOC1 EBAG9 ABCB10 CLASP2 DCAF16 ZDHHC13 ZW10 NCAM1 M6PR DYNC1I2 ICOSLG TIMM23 XPA RRP1 MRPL14 HNRNPUL1 FHOD1 CLCN7 PTK7 GALNT1 DOCK7 UBXN4 TFRC CALR EML4 PTCD3 CDIP1 DNAJC2 PNP PLPP1 GCAT RPL13 OLA1 MSN RPS18 PLS3 HCCS NDUFV1 ATP6V1A RPL36 ALDH18A1 YWHAB RPS25 ANLN HDHD5 EFNA5 ACAT2 PAG1 LTN1 RPS20 FKBP1A CHIC2 TMEM192 GNL3 SORT1 FKRP SKIC3 SFT2D1 RPL28 CNOT9 RAB10 MZT2B RAB8A VPS29 FXR2 ARPC3 SH3PXD2B BSDC1 KIF5B SEPTIN6 CDK1 YLPM1 COPS2 SNN GLCE EIF3G ENDOD1 SLC7A5 GEMIN5 LMAN2 PSME1 DKC1 STEAP2 EMC4 NOP56 SUMO4 ATP2A2 GNAS EIF4H CLGN CKAP4 ARL1 ARPC4 PTPN23 CUL4B MDH1 CTTN RPL7 PSMD12 TFIP11 RPL3 CD2BP2 ACADM LARS1 TMEM43 NUP153 TGFBR1 YWHAH CKB BAG5 DYNC1LI1 IPO7 CLTC HNRNPAB GALNT2 NUP50 BCL2L13 PALM3 VTA1 SLC35E2B IQGAP1 MAP6D1 IGF2BP1 ARL15 CLPP HNRNPH2 MKRN2 DIPK1B DHRS7B RAD23B CNN3 NDUFB9 PGRMC1 NDUFV2 CCDC51 BIRC6 PYGL DDX46 NAA10 CLN8 MAGED2 GRHPR HNRNPR TMUB1 SCAMP1 NOP58 CAPNS1 CDK6 TBL2 SLC38A1 HNRNPD LEMD3 APRT C3orf80 SNRPD2 PRPF3 NUMA1 LSM14A PLOD3 SDHB HAT1 KIAA1549 CEP128 EEF1E1 TNPO3 IPO4 LDHB CYRIB CBR1 TMEM50B TRAP1 ATP5PB FLNB AHCY AIMP1 GSS DDB1 PABPC1 ASNS MYADM DDX42 SLC5A3 CDK5 AGTRAP COX5B SNRPB TMT1A PRPF4 ACTBL2 TMEM165 GLRX5 VAPB H1-4 SEC22B NDUFS3 ORMDL1 SPNS1 TMEM134 CROT VPS18 GANAB DPYSL5 LARP1 CAT RBM14 ALDH6A1 SLC29A2 NDUFS2 POLD3 PDK3 POMGNT1 ITM2C AMFR ZC3H18 ELOC ACLY CAP1 SLC4A2 CUL3 LRRC47 ADAM17 SRRM1 RPL7A MAGED1 EIF4G1 PDLIM4 MREG CAND2 RHOG LSM5 HADHB MMP24OS LBR TMEM184C NABP2 ARL14EPL EIF3E CSNK1G3 BAG6 PSME4 CAMK2A SCARF2 TARS2 C6orf47 SEC24A DNAJA2 NRP2 EIF3L BLMH GTF3C2 TYMS PIP5K1C APMAP ZNF543 ZDHHC5 ATP9B ACTN4 BCLAF1 PSEN1 CMTM7 NAA15 PRDX3 RPL15 ATP6V1H GFM2 ILF2 CCDC175 CDKN2A TOMM70 GTPBP1 PALM CLNS1A EIF2S1 LMBRD1 EXOSC9 HDGFL2 HSD17B10 CD151 PHF6 FAS NUP155 HSPA9 AARS1 DLST SCRIB NME3 MYL6 NASP RAB3GAP2 CD9 UBA6 MYO1D HIBADH COPS8 RBM4 MOB1B OGDH PHGDH SEC61G CNNM3 TPI1 PLEC NEDD4L ABCE1 COMTD1 SORD SERBP1 FUBP1 U2AF1L4 PODXL HCFC1 VAMP3 CLPTM1 GGA1 SFXN1 NUP205 SLC35B2 SLC7A1 ACTA1 GPRIN1 CA2 ALDOA ZDHHC9 NDFIP1 FYN STOM HYOU1 HSD17B4 EXTL2 GMPS SPART RMDN3 ERLIN1 DDX39B ATXN2 CEP170 XPNPEP1 PFDN2 TAGLN2 SGCB DPP3 RBM23 SLC41A3 CFL1 TMED1 MARS1 SLC46A1 TLN1 DPYSL2 FBXL20 CAPZB TMEM245 KARS1 HDLBP GSTP1 SYMPK PRKACA PARK7 SNAPIN MTX1 FARSA BCCIP DNM2 RNF11 GTF3C3 AHNAK RFX1 LRP6 TMEM201 SYNCRIP ACP1 NPM3 TLE3 DHX36 EIF3B HIP1R CD276 LRRC57 ATP5PO TXNRD1 PI4K2A NDUFB7 HUWE1 ANAPC7 ACO2 CPSF7 TXN RPS8 ADGRL1 CAD PWP2 RPL27 EIF2S2 TAPT1 THOP1 CKAP5 HACL2 ATP5PD NUP93 HTT ACTR1A NUP88 RPS26 NCAPG EIF2S3 ADCY3 SFPQ SARS1 SFT2D2 RHEB SLC25A10 SELENOI TMEM14C HNRNPA2B1 GSTO1 TCF25 ZDHHC18 PTBP1 CPT2 POLA1 RPS3A BLM WARS1 COG1 TMEM100 EFTUD2 AKR7A2 PARP1 HSP90B1 U2SURP SRP54 SAMHD1 ALG14 SLC25A3 SMCHD1 ZFYVE16 HDAC1 ATG7 ZFP91 TUBA1C PSME2 GNA11 SCAMP3 RFC4 HNRNPDL CYB5B SPRY2 BACE1 DAD1 EIF3C SRSF3 CXADR CDC23 CCT8 CHCHD6 FAM241A MYH10 PRKDC RNH1 QARS1 NAP1L4 ALG9 EXOC4 KPNA2 IGF2R HSDL1 VCL HIGD2A NRCAM FEN1 ECHS1 CD58 BCL2L12 SMARCC1 CCT2 ITGAV EXOSC4 CTXN1 SNAP25 ERP29 CADM4 COPG1 RAP2B GK3 PCNA AGPS CERK PSMA6 CSNK1G2 ADSL BASP1 AP2A2 FAR1 RPL24 PAFAH1B3 CD164 JAKMIP2 PELP1 MED1 PABPN1 LARP4B RFT1 TMEM63A EIF3D RBM26 STK16 ATL3 MARCKS DERL2 SMG8 HNRNPA1 RNF167 CHD4 COASY TYSND1 NDUFS1 GABARAPL2 MAGT1 DAG1 DDX39A XRCC5 ABHD16A STRAP ATP6V0A1 CSE1L PRXL2A CEP131 PODXL2 NDUFAF3 REPIN1 MLKL KRTCAP3 SPRED1 STX12 UBA52 ABHD17B AARS2 SLC39A6 UGGT1 ZDHHC2 PRKCSH ADD1 PRPF19 SNRNP200 SPTBN1 UPF1 TSLIG3A SLC25A6 IPO8 UCHL5 GAA STK25 VIRMA MMGT1 GOT1 SNTB2 SLC35A4 CCDC22 TMED4 PDHA1 PRMT5 DDT LYAR ACTG1 DCTPP1 RPL12 PALD1 MTAP CCNYL1 APOA1 EXOC6 WDR6 DNAJA3 USP24 UBL3 RRP1B EFR3B SLC30A6 MAP2K2 CTNND1 MCM6 POLR2A LMBRD2 ITGA6 APOC3 KGD4 RANGAP1 SLC19A2 YWHAZ VAPA DCAF7 ETF1 ACSL3 NECTIN3 NCSTN TRAM1 SLC1A4 WFS1 CPOX AGPAT1 RAC3 NAA40 UMPS ACBD3 OGA CSTF2T PRPS2 ACTN1 HPRT1 SHISA2 PRDX2 CCT6A GIGYF2 TMEM59 DGKE EMD SRSF11 BUB3 HSPA4 SSRP1 RBX1 HEATR3 SEPTIN2 SMC3 PDHB ESYT1 PPIB PGM1 SETD1A GMFB MYH9 DENND11 DNAJA1 SLC25A5 PPP1CB PVR DMRT1 TMEM63B STT3B TOR1AIP1 GOLIM4 COPZ1 DAP3 CCT5 YBX1 ST3GAL2 NCR3LG1 TUBB2B IL6ST ENO1 ATP6V1B2 GSK3A MTPN SAE1 NSDHL NHLRC2 INPP5A HSP90AB1 HDDC2 OAT SLC15A4 NAT10 CHP1 PRRC2A MGAT2 CPSF1 PSMB4 GFUS RPS10 NOP9 KHSRP HSD17B12 ZNRF2 SLC75A1 MYO1A PLCG1 EIF5A YTHDF2 CFL2 SEC23A AP1S1 MFSD8 RPL38 CDC42SE2 RPL22 ACOT1 PSMA3 GART OCIAD1 TUBB4B NEO1 STX8 BET1L C12orf57 TUBB4A LCLAT1 HECTD1 RAB3GAP1 IFITM2 F11R ADGRL2 PRSS53 ANTXR1 SEPHS1 TARDBP ANXA2 STMN3 ATP6V0A2 NUDT21 GTF2I SMIM1 VAC14 PPM1G ACOT7 RPL11 SLC27A4 TMCO1 IDE NUP210 ARCN1 SNRPE GPI UBTD2 DDX54 ULBP2 DDX6 RPS17 PCDH10 NAXE SIN3A EIF2D NUCLEOLIN SRP68 TRIM46 LARP4 DSC2 APEH NUP107 SND1 DFFA MTHFD2 U2AF2 MTA2 TMED9 TARS1 ENPP1 NDUFB6 SUCLG2 ZC3HAV1 HNRNPA3 CERS2 PITPNB TTLL12 SSBP1 PEX19 YARS2 PDIA6 METTL13 DCPH1 SLC12A2 RHBDD3 SCAMP2 LNPEP NECTIN2 SLC39A10 TMEM205 SLC26A6 ECI1 KRT2 WDR48 PROCR RETREG2 SLC20A1 RAD21 ABCB7 GGT7 ROR1 ERGIC1 XRN2 TBCD DNMT1 MCM5 TMPO SRRT NCAPD3 ARF6 IBA57 GPD2 TBC1D8B DHX40 CCAR2 CDC73 CYCS HLA-B CDC5L RPSA HNRNPM ANP32E SMAD2 ACO1 RPL37A ELAC2 CPT1A ERO1A FZD5 TRIR AK2 HMGCS1 GFPT1 COPB1 DYNC1H1 NKAP NONO CTDSPL ZC3HC1 SNAP29 RNPEP LRRC1 CAND1 C9orf40 PFKM SLC7A2 NAT14 EFR3A SACM1L TRIP12 DDX19A PRPF40A AIFM1 GRK6 API5 NAV1 DHX30 IPO5 COPS3 IPO9 UBA1 DDX3X SRRM2 CDCA3 PLSCR1 RHOT2 SF1 COX5A GPHRB LYN PRDX1 FAM219A SPRED2 GSK3B MRPL2 MCOLN1 RPS6 HNRNPF NCBP1 ATP2C1 TOMM22 RPN2 RBM25 SRSF6 WNK4 EIF3H TMEM181 HINT2 CTDSP1 SLC31A1 CHMP6 RCOR1 HACD2 UBXN1 DNAAF5 LAP3 TEX11 RAB18 DHX9 TBC1D10B ECPAS ACP2 GLRX3 CANX SCNN1D CCT7 LTA4H AP1AR SRM CDS2 PPP2CB CCZ1B RRAS NACA2 IGSF8 SLC3A2 FAM171B SPTAN1 GALK1 SLC19A1 SCARB2 PSMD2 MAVS TMEM50A PSMA4 SF3B3 AUP1 FUBP3 PLXNB2 RTCB FSCN1 ZCCHC8 ABCD3 SCD SNU13 MRE11 RAB15 TIMM44 POP1 LHFPL2 BABAM1 SERPINH1 KPRP VAMP8 STOML2 POLE3 NPEPPS RDX AFDN VAMP7 STX10 ATXN7 PAICS DDX5 GSTK1 HBS1L MSH6 TPM4 BANF1 MDH2 SLC9A6 VAMP4 NRAS TAMM41 ZC3H4 NBEAL2 RPS21 EPHA7 EBP MMAB RPL10 DCTN1 SAMM50 CMTR1 ADIPOR1 PSMA1 POLD2 YKT6 COG3 USP9X ATIC OCLN RMI1 BSG RPL29 CCNDBP1 CS HSPA4L COX17 UQCRC2 LSR IDH1 TUFM RNF24 FREM2 TMEM38B RAB7A USP5 DUT NCDN TKT ABCC4 FASN CUTA LINGO1 NIBAN2 RGS19 RPA1 GGCX MEPCE PSMB1 CCT3 FDPS PA2G4 TMEM259 RPL19 EIF4A1 KRTCAP2 CLN3 AASS ARMCX3 TPBG BORCS6 MRPL46 COPG2 ATP11C EHBP1 ROCK2 PRKAR2A ACACA ARMC6 SURF4 SLC5A6 RPL14 MOGS FLII CACYBP EPHA4 DSC3 TOMM20 PPIA LSM2 PNKD SSR3 GLUD1 ALDH2 PEBP1 RTN3 VARS1 RER1 RPL39 MRPS27 GOLT1B RANBP2 USP33 PIP4P1 KRT10 DHX29 ANXA6 FDFT1 TRIP6 TUBB6 HM13 MGST3 P4HB UBE2V1 CORO7 EFCAB14 SASS6 UBE2V2 SYT1 FKBP4 FCSK GOLGA7 WASF2 PPP1CA PI4KA MAPRE2 MRPL15 AHSA1 SNRNP70 SLC36A1 MRPS9 SF3B1 LSS PTPN1 FLRT3 ECSIT CNOT12 UTRN PUS1 DSG4 NAP1L1 CBARP EIF1 COPS4 RPLP1 APOOL GNAQ RPS23 CYB5D2 DIPK1A ERCC6L PRDX4 ALDH3A2 LIMA1 KPNA1 DARS1 PCCA PREB HNRNPL SYNE1 SPCS2 TBC1D4 SPTLC1 MANEAL PGD MCM4 XPOT NAPA OSBP EIF2B4 RPS3 UGCG MTARC1 AK6 NXN EPHB4 RFC3 HNRNPH1 PRPF6 SAR1A HSPA8 NPDC1 SF3B6 ATP12A AASDHPPT AFF3 NDC1 CLIC1 RPS16 PSMD4 MAN1B1 BID RAB11A FMN2 MPST RANBP3 PRPSAP1 TMED10 LRATD2 YIPF6 UNC45A CERS1 SLC2A6 KRT9 CARM1 SPPL3 EXOSC10 NDUFA7 PRDX6 SGCE SLC35H1 DESI2 FKBP8 SEC31A ANXA5 CTPS1 ARFGAP1 PGK1 ALDH1L2 GADD45GIP1 CCNB1 TIMMDC1 G6PD ARHGEF18 STBD1 CD63 RAVER1 PI4KB PUF60 MARCHF8 GORASP2 MAT2B YWHAQ RRAS2 SLC35F2 HSPA5 EPRS1 IFNGR1 SLC43A1 TMEM214 PFKP AGK TUBA1B ECH1 MAP4K4 ODF4 EIF3A TMX4 RPS15A ABHD17C RPL13A TRMT1L ZNRD2 NDST1 HLA-G PTGFRN RAB1B IARS1 ATXN2L AP1B1 MAPRE1 SESN2 RAB5C ATP5F1B TBCA TMEM106C BRAT1 TOLLIP PTDSS1 RBM39 GPX8 OSBPL11 CMTM6 PRPF8 CBX3 GNAO1 RAB2A PPP2R1A EYA3 GDI2 LRPPRC CYP51A1 ECE1 ADGRG7 GLIPR2 UBE2K TIGAR CPNE1 SNRPF LAGE3 RANBP1 GLS FASTKD4 HSP90AA1 PPP6R1 MRPS18B MYL3 TTI1 ATP5F1C RPL17 STX6 TNFSF9 ACSL4 ABHD17A PI4K2B WASHC2A PCBP1 PSMC1 RPL4 RAB5IF FXYD6 EEF1G NSF CSK PIP4P2 BRD4 SMC2 FAM219B PSMD1 PRMT3 RELL1 HARS1 PGAM4 UGDH DNAJB6 SRP72 ERAL1 FAM162A MTCH1 EWSR1 B4GALT3 PITRM1 ALDH5A1 ISOC2 ATP5MK SLC16A1 RPLP0 AARSD1 YWHAG PALS2 CLIC4 NCAPD2 SDHA CDK9 SERPINB6 RPS4X RAP2C OSTC SART3 ADSS2 UCHL3 MATR3 MYO1C SHMT2 EIF4G3 PSME3 DNAJB1 RDH11 UBR3 GOSR2 SFT2D3 EMB RPS11 FTSJ3 SLC35E1 ARL13B STAM MIF SLC25A12 POLR1F ARF4 ZDHHC8 NDUFS7 ATXN10 COX7A2L TMEM222 PDCD6IP ELAVL1 XRCC6 AP1S2 H1-2 SEMA3C EGLN1 RAB8B SERINC1 FKBP15 MTOR CAPN1 ATP9A DHX16 GBF1 METAP2 FLNA CXCL16 HACD3 NANS DCUN1D4 SUCLA2 USP7 USO1 TMEM115 GALNT13 TUBB IDH3A HADH SLK MYO6 AFG3L2 MAPK1 TANC2 SEC61B APEX1 SEC61A1 GET3 PKN2 RPL30 RAB9A DERL1 SARS2 NDUFB4 NUP85 ALDH4A1 SNX5 MTHFD1L MBOAT7 DLD HSPD1 PYCR1 ATP6V1C1 RFC1 MAT2A SCARB1 EXOSC7 STT3A CLDN12 NLN ARL6IP6 CYBA G3BP1 PLIN3 ZDHHC17 PDIA3 CPS1 KPNB1 EIF6 ZFR GATB SNAP23 SLC38A2 PGAM1 BAK1 ADCY6 SART1 EXOSC3 SUPV3L1 CANT1 RUFY1 B4GAT1 CPSF6 ATP6V0D1 TMEM109 TMX3 PPM1B CYB5R3 SEPTIN11 PHB1 SYT2 ALDH7A1 BET1 DDX50 GNAI3 ERGIC3 SPRY1 RTN1 TMEM209 PSMC3 DLAT XPO1 ATP11B SSR4 UBE2O HMGB1 CEPT1 ARHGAP8 CMTM3 MOV10 ALG2 RAP1B TIAL1 SRSF1 IMPDH2 NPC1 RUVBL1 SLC16A10 CNIH4 NPM1 ANO6 BCAP31 LAS1L CD81 SLC1A5 RTF1 PSAT1 ERAP1 PIK3R4 TUSC2 NAA60 MBLAC2 MCM3 LIG1 HNRNPK PARN PPP2R1B NACA ACAT1 HLA-C FANCI ESD MTHFD1 NUP214 BLOC1S2 TSPAN3 NMD3 XPO5 ACAA1 MINPP1 HINT1 TTC28 LAMTOR2 IGF2BP3 ZC3HAV1L MCAM RAB13 YWHAE B4GALT1 OTUB1 PRAF2 EIF3M UQCR10 EIF2B5 PSMB3 RPS14 TRAPPC3 EPS15 FLOT2 RPL18 SLC25A11 ZDHHC20 TMEM106B ATP1A1 FADS1 BPNT1 TSPAN6 ATP5MF DBNL PSMC6 PUM1 SMC4 USP39 TSR1 EPHB2 ABCF2 RPN1 CD47 EEA1 RTF2 LRP10 TCOF1 EZR RALB EPHX1 SLC27A2 NIPA1 CNP ALB INTS3 TMT1B QKI ZMPSTE24 FECH NUP133 GAPDH NAE1 NUP54 RCC2 ARIH2 TMX1 PSMB5 GPS1 C1QBP PDLIM1 LUC7L2 CSTB CDC37 PAFAH1B2 TAF6L KIAA0319L CLTCL1 MGST2 SAAL1 REEP5 AIP RHOB COPB2 TSFM NSUN2 WDR1 PSMC5 KLRG2 SVIP SF3A3 PPAT EEF2 PKM SPRYD7 HSPA1B RDH14 PSMA5 MISP3 RPL6 ARL6IP5 CDC50A ARHGDIA SGPL1 ITM2B RALA TSPAN7 DEGS1 DYM PLD3 MARCKSL1 RPL35A RPS2 AIMP2 SLC9A7 FAM171A2 TXNDC12 TBC1D32 NOP2 JAM3 GOLGA3 HSPA2 POLR1C CAPRIN1 KHDRBS1 RAB2B GTF3C4 LAMTOR1 CDKAL1 DPP9 TMEM168 ETFA FLVCR1 DCBLD2 PSMD7 TMEM51 CSRP2 TMEM33 TCP1 ANXA7 UCHL1 NARS1 LUC7L ANGEL1 H1-10 PDIA4 LAPTM4A PC HNRNPU TXNDC5 GTF3C5 CUL1 SLC26A2 RRM1 TP53I11 SLC25A13 PEPD ATP1B3 DHX15 BAX PGRMC2 UBAC2 RCC1 IDH2
Column: elife-106975-supp4.xlsx-Proteins-Gene_Symbol

Paper: PMC12851578 (part 2 of 2)
